Paper: PMC13509459
Gene lists read by software from the paper's tables and supplementary files (Rummagene). Names were converted to human gene symbols, whatever the organism studied; row order is not kept.

Column: v1.xml-Table_1-Gene_Name
Genes (11): C1QTNF3, CPQ, DOCK3, MSRA, PLCB1, PPM1L, PRKN, SLC9A9, SMYD3, TRAPPC9, WWOX
